Gene lists read by software from the paper's tables and supplementary files (Rummagene). Names were converted to human gene symbols, whatever the organism studied; row order is not kept.

Genes (26): ARFGEF1, ATG7, BCL9L, CD274, CDKN1A, DNMT3B, E2F3, ETS1, FOSL2, HMGA2, HNF4G, HOXA9, MAPK1, MDM4, MTA1, MTA3, NR3C2, PDCD5, PTEN, SACK1A, SCAI, SOX6, SRSF1, TGFBI, TRIM67, YTHDF2
Column: fonc-13-1173827.nxml--Target_of_miR-766
Caption: entirely understood, yet. Although, dysregulation of miR-766-3p level in CRC has been documented ( **Table 1**)  Effect of miR-766 on the cancer cellsTRIM67SOX6SCAIPTENHOXA9PDCD5CDKN1ACaspase-3 and BaxNR3C2YTHDF2–TGFBIDNMT3BHNF4GMDM4MTA3FOSL2SF2MAPK1HMGA2ETS1E2F3ATG7BCL9LMTA1CBP and BRD4PD-L1ARFGEF1FAM83A

Paper: PMC10185842
